Paper: PMC5886097
Source: Rummagene, which extracts columns of genes from supplementary tables. Genes are given as human symbols even where the study used another organism, and not in the table's order.

Column: supplementalfigures_ddx424.docx-5-GeneName
Caption: cell lines (LCLs) expression from 855 monozygous (MZ) and dizygous (DZ) adult female twins (**Supplementary Material, Table S1**)  Click here for additional data file
Genes (5): DDO IRS1 MSC PDE4D ZBED3
